Paper: PMC11800027
Source: Rummagene, which extracts columns of genes from supplementary tables. Genes are given as human symbols even where the study used another organism, and not in the table's order.

Column: ao4c08497_si_001.pdf-1-Atom
Genes (6): C3, C4A, C5, C7, C6, C2

Column: ao4c08497_si_001.pdf-2-Atom_1
Genes (5): C2, C3, C6, C5, C4A
